Paper: PMC5764994
Source: Rummagene, which extracts columns of genes from supplementary tables. Genes are given as human symbols even where the study used another organism, and not in the table's order.

Column: 41598_2017_19072_MOESM2_ESM.xls-DE_genes_liver-Symbol
Caption: 112 genes were identified as DE in liver and duodenum tissues, respectively (Supplementary Table **S1**)  Suplementary Table S1
Genes (32): ABCC8, ADCY4, APOA4, ATF3, CENPE, CNN1, CYP26B1, CYP4X1, DMBT1, FMO2, GTSF1, HRH1, HSPH1, KCNIP3, KLHDC8A, LGI3, LRRN3, MAFF, MFSD2A, MUC13, PYY, RND1, S100G, SAA1, SAA4, SLPI, SPACA1, SPINK1, TMEM44, TPD52L1, UNC5D, ZFAND2A

Column: 41598_2017_19072_MOESM2_ESM.xls-DE_genes_liver-Human_Homolog
Caption: 112 genes were identified as DE in liver and duodenum tissues, respectively (Supplementary Table **S1**)  Suplementary Table S1
Genes (50): ABCC8, ADCY4, APOA4, ATF3, BIRC3, CDK5RAP2, CENPE, CNN1, CYP26B1, CYP2J2, CYP4A22, CYP4X1, DMBT1, ENPP3, FMO2, GTSF1, HRH1, HSPH1, KCNIP3, KLHDC8A, LAMA3, LGI3, LRRN3, MAFF, MED24, MFSD2A, MMRN2, MROH2B, MUC13, NBPF14, PDZK1IP1, PON3, PYY, RDH16, RND1, RNF181, S100G, SAA1, SAA4, SCGB1A1, SCNN1B, SERPINA11, SLPI, SPACA1, SPINK1, TMEM44, TMEM52B, TPD52L1, UNC5D, ZFAND2A

Column: 41598_2017_19072_MOESM2_ESM.xls-DE_genes_Duodenum-Symbol
Caption: 112 genes were identified as DE in liver and duodenum tissues, respectively (Supplementary Table **S1**)  Suplementary Table S1
Genes (81): A1BG, ACTA1, ACTC1, ACTG2, ACTN2, ADAM33, AHSG, ALB, B3GALT2, BAG2, BCAN, BPIFB2, CALD1, CASQ1, CDH4, CILP2, CNN1, COLEC11, CPXM2, CRABP1, CRYAB, CSRP1, CYP1A1, CYP2E1, DES, DUOXA2, ENPP7, FHOD3, FLNC, FUT2, GC, GDF10, GTSF1, HAND1, HAND2, HRC, HRG, HSPB8, INSYN1, ITIH1, KCNA1, KCNIP4, KCNMB1, KLHDC8B, LGALS13, LIMS2, LRRC4B, LYPD6, LYZ, MAPK4, MYBPC3, MYL9, MYOM1, NEXN, NOS2, P2RX7, PDLIM3, PDZD2, PGM5, PLA2G2A, PNCK, POPDC1, POPDC2, PSD, PYGM, RBM24, RBM46, RBPMS2, REEP1, SERPINC1, SMTN, SYNM, TACR2, TAGLN, TMOD1, TPM1, TPM2, TTR, VIPR2, ZFHX4, ZNF385D

Column: 41598_2017_19072_MOESM2_ESM.xls-DE_genes_Duodenum-Human_Homolog
Caption: 112 genes were identified as DE in liver and duodenum tissues, respectively (Supplementary Table **S1**)  Suplementary Table S1
Genes (101): A1BG, ACTA1, ACTC1, ACTG2, ACTN2, ADAM33, AHSG, ALB, B3GALT2, BAG2, BCAN, BPIFB2, CALD1, CAPZA2, CASQ1, CDH4, CILP2, CNN1, COLEC11, CPXM2, CRABP1, CRYAB, CSRP1, CUEDC1, CYP1A1, CYP2E1, DES, DUOXA2, ENPP7, FHOD3, FLNC, FUT2, GC, GDF10, GSTO2, GTSF1, HAND1, HAND2, HRC, HRG, HSPB6, HSPB8, IDO2, INSYN1, ITIH1, JPH2, KCNA1, KCNIP4, KCNMB1, KLHDC8B, LGALS16, LIMS2, LRRC4B, LYPD6, LYZ, MAPK4, MTUS2, MUC6, MYBPC3, MYL6, MYL9, MYOM1, NEXN, NOS2, P2RX7, PAFAH1B3, PDLIM3, PDZD2, PGM5, PI3, PIGS, PLA2G2A, PNCK, POPDC1, POPDC2, PSD, PYGM, RBM24, RBM46, RBPMS2, REEP1, REG3G, RNF181, RNF220, S100A16, SERPINA3, SERPINC1, SMTN, SPHK2, SYNM, TACR2, TAGLN, TFF1, TMOD1, TPM1, TPM2, TRIM31, TTR, VIPR2, ZFHX4, ZNF385D

Column: 41598_2017_19072_MOESM8_ESM.xls-Full1-Transcription_factor
Caption: six of the 12 common genes: HSP90AA1, STIP1, DNAJA1, HSPH1, DEDD2, DNAJB1 (Supplementary Table **S7**)  Suplementary Table S7
Genes (13): ATF5, CHD1, DLX1, GABPA, GTF2B, HBP1, HSF1, NKX2-2, POLR2A, SIN3A, TAF1, TAF7, TP53

Column: 41598_2017_19072_MOESM3_ESM.xls-Feuil2-DE_Liver
Caption: as DE in different tissues of pigs also divergently selected for RFI23 (Supplementary Table **S2**)  Suplementary Table S2
Genes (5): ADCY4, HRH1, PYY, SLPI, TMEM44

Column: 41598_2017_19072_MOESM3_ESM.xls-Feuil2-DE_duodenum
Caption: as DE in different tissues of pigs also divergently selected for RFI23 (Supplementary Table **S2**)  Suplementary Table S2
Genes (15): B3GALT2, CRABP1, CRYAB, HAND1, KCNA1, KLHDC8B, LYZ, NEXN, NOS2, PDZD2, POPDC1, POPDC2, PYGM, SMTN, ZFHX4

Column: 41598_2017_19072_MOESM7_ESM.xls-Resume-Symbol
Caption: with FE phenotypes in pigs or other livestock species is provided in Supplementary Table **S6**  Suplementary Table S6
Genes (89): AACS, ADM, ARID5B, ASPHD2, BHLHE40, CBX4, CCL2, CCN1, CD53, CD83, CDC42EP4, CKS2, CLEC2B, CRABP1, CRYAB, CXCL2, DNAJA2, DUSP10, E2F3, ELF3, FAM111B, FAS, GADD45B, GADD45G, GATA6, GC, GPCPD1, GPR183, HBEGF, HEY1, HSPA2, IER3, IL12RB2, IL18, INSIG1, IRAK2, IVNS1ABP, JAG1, KBTBD6, KLF10, KLF6, KLHL18, LIMK2, MAFB, MAN2A2, MAT2A, MCAM, MEF2D, MLLT11, MMP11, MOB3C, MSX1, MYC, NFIL3, NFKB1, NHSL1, NR4A3, NTNG2, PAPOLA, PHACTR1, PLK3, PPARD, PRNP, RASSF2, RELT, RHOB, RIPK2, RND3, RNF122, RXRG, SAT1, SCAMP5, SDC4, SPRY2, STAP1, TAL1, THBD, THBS1, TNFAIP3, TP53INP2, TPM4, TSC22D2, TUBB2B, TXNIP, VCAM1, XPNPEP2, ZBTB10, ZFP36L1, ZNF217

Column: 41598_2017_19072_MOESM7_ESM.xls-Resume-Symbol_1
Caption: with FE phenotypes in pigs or other livestock species is provided in Supplementary Table **S6**  Suplementary Table S6
Genes (29): ANKS1A, ARPC3, EEF1A1, EIF3H, GLRX3, HABP2, MGP, NDUFA12, NDUFAF6, RAMAC, RPL11, RPL17, RPL22, RPL26L1, RPL3, RPL30, RPL32, RPL37A, RPL5, RPS13, RPS17, RPS23, RPS25, RPS4X, RPS6, RTRAF, SEMA5A, TMEM42, TRAF6

Column: 41598_2017_19072_MOESM7_ESM.xls-Resume-Symbol_2
Caption: with FE phenotypes in pigs or other livestock species is provided in Supplementary Table **S6**  Suplementary Table S6
Genes (6): ACOT4, HSPE1, KIAA1217, PPARA, SIRT4, SNRPA1

Column: 41598_2017_19072_MOESM7_ESM.xls-Resume-Symbol_3
Caption: with FE phenotypes in pigs or other livestock species is provided in Supplementary Table **S6**  Suplementary Table S6
Genes (11): BAG3, CDC37L1, CSMD2, DNAJA1, HSPA2, HSPH1, LECT2, NQO1, PSAT1, SIN3A, STIP1

Column: 41598_2017_19072_MOESM9_ESM.xls-Suplementary_table_8-Transcription_factor
Caption: with the analysed traits (Table 4). Three of these genes encode for the HSPs HSPB**8**  Suplementary Table S8
Genes (10): ATF5, GMEB1, HES4, HSF1, NFAT5, NFYA, PBX3, PPARGC1A, SP1, SP2
